Paper: PMC8172381 (part 1 of 2)
Gene lists read by software from the paper's tables and supplementary files (Rummagene). Names were converted to human gene symbols, whatever the organism studied; row order is not kept.

Column: 41586_2021_3519_MOESM5_ESM.xlsx-SupplTable13-Unnamed_15
Caption: and the common chimpanzee (Pan troglodytes) are among the most-recently diverged ape species (around **1**)  The file contains Supplementary Tables 1-57
Genes (1622): SP4 WSCD2 EPS8L1 CFAP57 C9orf85 IRF8 PRSS36 CROCC SLC8A1 CCDC66 CORO1C QTGAL ITGA8 CGNL1 PPM1H KCNQ5 PDHA1 ARB2A PUM1 ZDHHC2 RND2 POLK SYN3 CADM1 PDE4C APAF1 CDC14A FMNL2 CCDC14 ZC3H12C ARSL ZNF418 B3GLCT ANKHD1 RPS12 YRDC RAD52 TNRC6A CTSF PC CDC14B EGF JAK1 CLYBL TNFRSF8 EFR3A CYP2U1 PIGZ SLC35B3 ST6GALNAC3 KIF5C KDM5C CCDC159 ARMH3 FBXW8 ALMS1 COL6A1 NEDD4L TTLL5 FAM193A BCLAF3 CYP39A1 FAM193B TTLL9 SHISA5 AP2A2 TET1 C1orf54 KIF1C FCHO1 DSN1 ZNF302 TYK2 SLC38A5 FANCM NCOR2 DERL3 BMPR1B UNC79 PRKCQ FAM120B TH DCC SGCG DYNC2H1 MAP7D3 TEX14 ADAMTS20 PROSER1 MAP3K14 MYCBP2 SYCE1L ARMC2 RFX3 ADAMTS16 PUM2 ERICH1 SSBP4 MAVS POLR3G ARHGEF26 PTPRJ ODAD3 TMEM183A ZSCAN20 ARK2N PIGB CDK12 KALRN RBM27 TSGA10IP EFL1 SECISBP2 GPATCH11 FYRD1 PKN2 CELSR1 ZNF585A SENP7 NOXA1 TBC1D1 IFT172 NPHP4 BRCA1 CCDC150 RALGAPB RGS17 DTNBP1 KIF17 FHIP1A ACYP2 CNPY3 TAPT1 MIB1 LARP1 METTL22 ACACB RBM41 RABGAP1 ZMYM2 WDR26 USP45 OLFM3 MARS1 DENND1B MAPK8IP3 AGAP1 IRF6 CA13 USP32 COL19A1 PLEKHG2 DPY19L4 CRTC3 PKD2 MAPK15 KIRREL1 BMPR2 CRISPLD2 CUX2 PRRC2C SPG11 RCSD1 TMC7 TMEM175 MYO9A AP4E1 CYP20A1 EPHA7 SPEF2 ZMYM1 DMXL1 PCNX2 EXOC6 PIK3CD ZNF776 HOOK3 NRCAM FASTK PKN3 ANKLE1 CDHR3 VSIG10 CPOX IMPACT TTC39A RPP21 CFC1 EFCC1 MAMSTR UBAP2 ITGB1BP2 CDKL2 ACVR2B CEP63 C5 COL4A5 ZBBX PHRF1 GRB10 SSC5D RHPN1 WRN SNCG SYNE3 RAPGEF2 IL12RB2 ULBP1 ALG3 SS18L1 GRIK4 WAPL PANK3 TMC4 IMMP2L PDE1A ARHGAP21 TMEM94 IQCE PIWIL4 ZFP28 RANBP17 SLC37A1 SRRM3 TMUB2 RGS6 PATJ SEC16A DDHD1 PTPN13 ZMYM4 RANGAP1 PHLPP1 C8G ZNF846 RASEF PLEKHA8 EVC2 PLXNA2 SEMA3E NIPAL3 ASXL3 TPK1 HROB ACHE TMEM67 SEC24B GFRA1 PLCH1 TRPC3 ARPP21 PRDM10 FAN1 SHARPIN CCDC57 TFEC SYNJ2 ALDH3A1 ATRN ANO1 NUP58 SETD1A SERPINB1 WDHD1 CIB2 AVL9 GNE CDR2L KPNA5 SLC9C1 POMT1 SCUBE2 BRD1 C19orf47 DAAM2 NIPBL EEF2K MYO18B PDE3B DENND3 MTCL1 AKNA TRIM33 SAP30 DRAXIN CEMIP PAK5 PIK3C2A CHD7 COL22A1 POMT2 RHOJ GSE1 FTO PHF6 PGBD1 KLHL21 CDYL GBGT1 PVR CCDC127 PLEKHG5 PLXNB2 OTUD7A STK36 IMMP1L NPHP1 ZAN SLC29A1 GSDMD FAT4 AGRN MSH3 INPP4B ACTR10 SLC6A11 COL25A1 GEMIN5 GABRP CABIN1 AP1B1 LTBP3 ADGRE2 TRIP13 NANOGP8 ZNF341 RNF4 DRG2 TMEM87A RNF111 USP48 DYNC2LI1 MTX3 GBP3 OSBP2 ZNF740 TMEM201 TIMM23B ARID3C PIKFYVE TBC1D4 BLTP3A MEIS3 MRAS SYMPK TRAK1 TCF7 ERC1 UIMC1 MAP4K5 PDPK1 CYTL1 PTPN5 TLE3 BACE1 ZNF638 FMN2 TENM2 COL6A5 ZNF91 HELQ RIN2 SULT4A1 POLE ZNF732 CYTH1 LRCH3 E4F1 ZRANB3 TRPM4 RPRD2 TRAPPC12 RAB22A GYG2 LMNA AKAP13 RASGRF2 HECW1 NRDE2 LDB2 EPHA2 CTDSP2 PTPRG SLC25A18 ODAM CSPP1 CEP120 CELSR2 FGF18 SLC22A3 TMEM260 COL4A6 VWDE ULK1 TAF9B MRAP2 MYO18A HSD17B14 ZNRF3 ZNF589 COL5A1 SETD2 LIMS1 PRPF40B PDS5B GRM8 HERC5 VWA8 ASXL2 PNPLA8 SYTL5 ELOVL3 RALGAPA2 FANCC FBXL6 MBTD1 ENG RUNDC3A RHOBTB3 ADK FGGY PTER UBE4A CASP8AP2 KHDRBS2 ADGRD1 SLC9D1 RBM42 RFX5 NPLOC4 ZNF585B LHPP PPP1R13B CARMIL1 PHF2 GIGYF1 ACSBG1 HDAC5 ITGA9 TRMT2B TRAPPC13 CTNND2 ACOX3 MCTP1 ZFP82 SWT1 HSF2BP CDH23 CDADC1 NPC1 PASK NPNT PPP4R3B TMEM59 NSUN3 LTBR OBSCN TLN2 ITGA7 ROBO3 PNPLA7 FRY LRRC58 WNT3 PRKCA MORC3 LUZP2 SMARCC2 CUEDC1 FAM221A FHAD1 SYNDIG1 TRPC4 NDST4 LRIG2 IGSF9 PILRB NELFB GCAT SAV1 TRIO STK26 SYT3 MAP4 FUBP3 AMBN SH2D6 ASAP2 MAP4K3 LAMA3 PRMT7 CREB3L3 PLEKHG3 SYT2 CELF4 NEIL1 SCMH1 THRAP3 FRAS1 RPGRIP1 GATB RGS12 JHY A2ML1 RGS11 SMARCA1 MAST4 ARHGAP24 MSI1 TNS3 CCNK ARHGEF7 SLC23A2 ADGRB2 SPTBN2 TMEM266 AQP11 CCDC40 FES RFC3 CHD3 SEMA4G NFKBIE GLRB TLE2 UGGT2 CD55 ATAD5 TMCC1 EMID1 PDCD6IP OSBPL3 UGGT1 TRPC7 FAAP20 COCH KCMF1 DOCK4 FAM120C NMI ANKDD1A DSTYK PCNX1 PPP6R1 TAF5L TMEM117 SLC44A1 ACACA ADGRA3 ROBO2 CC2D1A SCML1 PPP1R12C ZBTB46 WDR86 CC2D2A LHX8 ZRSR2 ZNF536 RIMS2 TRPM7 CFAP43 CHST9 OGDHL RHBDL3 NPHP3 MATCAP2 MUSK ELMO1 DPEP1 TSPAN15 SORL1 FRYL TMEM143 PHACTR1 SSBP3 POLR1B NUP153 CLSTN2 CD1D HERC4 NMRK1 CAPRIN2 REM2 TANGO6 TM7SF3 EPS15 NCAM1 PIP5KL1 ABI2 RUNDC1 CSMD2 PPFIA2 GPKOW ELMO2 RNASET2 MINK1 DNAAF9 GABRA3 RC3H2 ISOC1 SGSM3 ARSJ TRIM17 IGF2BP1 ABCC8 NEK11 MYO3A ZNF439 ZNF844 ZNF410 HDX ANK3 ZSCAN5A TRIP11 ETV1 UNK ARHGAP26 WDFY3 FHOD3 UHRF2 GRID1 MYO5C KMT2C AIMP2 DNAJB2 HERC2 MYO16 METTL6 TRIP12 ZKSCAN3 CHUK CAPN1 DMTN SLC4A11 FOXM1 RAB36 BAZ1A TAF8 RIOX2 CLPTM1L RYK DTNB ITGB3BP PHC1 ARAP3 DNAH14 GPR158 EDEM3 CACNA2D3 PTPRK FAM234A SNX24 TEX9 CLVS2 KRABD4 RMDN2 CES3 TG NXN METTL26 HUNK TCF7L2 MAN1A1 LMCD1 PRDX5 ACBD4 EEA1 ADCYAP1R1 SHROOM2 TLE1 RNF144B PROSER3 LARGE2 NEK7 SCNM1 SIDT2 PCSK1 TRABD2B ZNF233 MIB2 TASOR CCDC138 ADGRL3 ABCC1 MED1 C10orf143 IFT88 SLC12A6 CACNA1F PTPRE CTH PTPN12 DYRK1B IKZF4 SLC36A4 ULK4 RUFY2 VASP KIF13B MORF4L1 PLXNA1 CEP83 EIF4G3 HOOK2 FAHD2A CFAP119 SUFU PLCB1 ANO5 KLHL27 PLEKHJ1 IQGAP2 DENND6A FKTN PMVK FCGBP EHMT1 RFC4 MAP3K21 CCDC149 ARMC10 ABCA7 IFI35 FCN2 ANKLE2 C4orf51 ANAPC2 SYNE2 PDE4B EVI5 SNAP91 NOP9 KIF27 GRK2 ZNF431 PHF21A SDSL OCRL ADAMTS13 NRXN3 ADCY5 GOLIM4 WNK2 ALOX12 CEP44 RBL1 NFX1 KLF4 ZMYND10 GOLGA4 HHIP RALYL GALNT9 ABTB1 KDM2B GCH1 SPTLC3 MEGF11 SCG3 LSM14A ATP2A2 C1orf35 BCR OSBPL10 FNDC3B DLEC1 SZT2 CPAMD8 GALNT8 CAMK1D PRR12 ZNF862 CDH20 CWF19L2 ZNF234 IGDCC4 ACSF2 DNAH5 KIAA0319L NUDT5 WNT5A SVOP ANO9 SVIL FAM13A ABHD6 PSTK CD99L2 PIP4K2B RCOR3 BCL7C NT5C3B ABR CERS4 ENKD1 LLGL1 KIAA1328 ARL17B SFXN3 DGCR2 PDE4DIP EFCAB11 SACK1G EFCAB6 MAML1 AFG1L BAX HPSE B4GALNT3 ELAPOR2 EP300 CENPE PTGER4 MOK BLTP2 MYB NFYA CNTLN SLC8A2 ERO1A AHCYL2 RYBP PRODH ZNF598 HIPK2 ALG1 PKD1L2 DYRK1A SLC3A2 FBXO38 TRAF5 MEGF8 OSMR CFAP263 TTC7A MKI67 ATP2B4 ZSCAN12 NISCH DENND2A XPO5 PLEKHA6 NDUFAF8 SULT1A1 CYP11A1 GTPBP6 TTC13 SLC31A2 KDM3B ADIPOR2 SCAF4 ACBD3 DYNC2I2 TTC28 DGAT2 MMRN1 ZGRF1 PAN2 TAF3 YEATS2 EPHX1 MSTO1 INCENP CENPC ZNF133 FARP2 CRY2 ARHGEF40 PRMT2 CFAP61 MMP28 FKBP11 RHEBL1 ARNT ATP7A NCKAP1 SSX2IP ELAVL2 COBL INTS2 CHODL CCDC81 PITPNA KIF14 ENKUR EFR3B IL1RAP NABP2 STXBP5L MAGI1 CEP57 LRBA LGMN DLST UNC80 KAT8 EPB41 ARAP1 DMC1 XPO4 RASA3 WDR11 NCAM2 CCDC15 TP53BP1 DENND1C SLC6A20 TSPOAP1 PCM1 RYR2 DLG5 CELF3 TBX6 ARHGAP36 BLTP1 CCDC18 WASHC1 TCF20 MYCBPAP VPS9D1 TPMT TTC38 TNFRSF19 SCGN UBXN11 RNF115 MACF1 TTC3 EBF1 PALD1 EXTL1 TPCN1 CACNA2D1 GRK6 ANKMY1 GCC2 FAM47E-STBD1 RSRC1 PTPRA ZNF724 TBC1D8 MYO6 CEP152 ATXN7L1 MMS22L SLF2 CD2AP MGAT4A YAP1 SIRT7 AANAT KIT DNMT1 GRIP2 TCOF1 MAN2B1 DNAAF8 GRAP UBAC2 RASA2 CDH17 MTMR3 SIRPG PRKCG RNF220 DNASE1L2 MAPK13 MED28 ADAMTS10 TMEM138 ZNF570 MIDN ARID2 SLC4A3 DSC3 TNPO1 TCTN3 NEK8 PLCG1 CDH7 CRTC1 USP40 MED24 MED12 SLC25A14 TMEM87B ADGRV1 NMRK2 PDE2A ME3 SEC14L5 STX8 CLSPN C2orf80 NGDN ADCY8 CHD8 MOB2 NINL RHOT2 NOM1 ZNF454 USP9X NAALAD2 NEIL3 RYR1 TDRKH DZANK1 TSNARE1 NME7 TGFBRAP1 ACTMAP STARD9 ADGRL1 PLA2G6 TNS2 XKR8 TMC6 TEKT2 FANCB CPSF6 TMEM268 SNTG2 LMF1 EP400 MDN1 ANKRD26 SARDH VILL PPP4R4 FAM114A1 NMRAL1 CCDC178 CSAD SUSD2 FANCG PKP4 RPS6KC1 BORA RHBDF1 USP42 TRIM41 SLC35D2 ARSK ZNF487 LRPAP1 MRNIP ENO4 MNMIP1 AHCTF1 AXDND1 NID1 KCNN4 KMT2A FECH ZNF510 FLYWCH1 MIPEP CIAO2B ZP3 RAB26 PARD6B ORC1 NEMP2 GCNT1 TACC2 MINDY1 ALB ARMC8 PHIP TECPR2 ABCA5 NTNG1 SLCO4A1 RNF157 SYT11 SYDE1 SCRN2 SH3GL3 CCDC191 RRP15 STK39 JADE2 FOCAD CARD8 STON2 PTPN11 MYSM1 TRAF1 PER3 ZNF202 EPHA1 ERN1 DZIP1 TENM3 SGSH SMAD1 C1QTNF1 HSD11B2 OLFML2A PFN4 SLC2A11 ARFGEF2 SAP130 SPAG17 SERAC1 STAT5A MST1R NIN CLIP1 PAK1IP1 FHIP2B CDC25C SRF SCN5A NSMAF PSD3 BRINP3 RABGAP1L TMEM107 KLF12 ANKS1A SPAG16 ZNF154 TYW1 TMEM63C VPS13B BAZ1B ZFP69 MGA IGLL1 LIN9 ZNF263 EXOC1 ATAD3A PRUNE2 IKBKE CEP295 GGNBP2 DDX51 ZNF227 CORO2B SLC17A6 KDM1B ZNF197 POLL PITRM1 NCOA5 NUP62CL CFAP52 HEY2 FRRS1 P3H4 EYA1 ODR4 ERFE BEND4 BBS9 PCBP3 PPOX DOCK10 PPP1R36 NBPF19 PCMTD1 SND1 SERBP1 PCCA CCSAP ADCY2 TTC21A SEC24D KREMEN2 PTEN RP9 CYP2J2 CSMD3 DOK3 ZER1 HNRNPL TRMT44 CD2BP2 KLHL18 SPOCD1 AP3B2 IGDCC3 SIRAL2 ARFGEF1 HCFC2 EXOC3L4 TRIM11 MORC4 SGF29 XPO6 SPEN UBR5 ADI1 DCAF17 RBFOX2 NSD1 CRTC2 COL11A1 PEX7 ATF6 GREB1L MAD1L1 ESRP2 SERTAD4 EIF2AK1 ABCG2 MORN1 RTEL1 ADAM28 RBM26 ADARB1 TFDP1 PARN LRRC7 ARL3 MFSD2B ZNF668 DISP3 ZNF641 ZNF737 KHK SFI1 FKBP15 HMCN2 DNAH12 EPHB2 AUTS2 CAPN13 HEYL ARHGEF11 CFAP20DC UNC5B KREMEN1 ADAT1 ARHGEF39 DLGAP1 ARHGEF1 PCNT VAMP1 GLI3 CACNG5 PTPRD CFAP206 OGFOD3 GALNT7 PRPF40A NEO1 NOL8 ITM2C BAZ2A NPR1 HERC1 NOX4 BHMT RPS6KL1 KLHL4 ISL1 PPP1R21 ATP2A1 KIAA0586 ASTN1 ZNF33A FBXO33 SLC7A7 UBR1 BRD3 WDR37 ITSN2 CAPS2 RBMS1 NLK DACH2 LMLN DOCK6 PRKDC AFG2A CGN D2HGDH ZNF169 NHSL3 WFDC8 CLEC11A CHRDL1 MKS1 TOR1AIP1 CCDC77 CLHC1 NUMB MYO5A SURF2 DNAH9 RGS9 EDIL3 TMEM79 ARHGEF25 ZNF175 SLC18A1 ATXN2L ZSCAN16 MRPS31 ZDHHC23 SEZ6L MLXIP MON2 SLC25A48 ATG2A FREM1 EIF4G1 FLT3 TRDMT1 SEMA5B CLK2 GTF2H3 POLRMT DHTKD1 RGL2 PHF8 HEATR5B XYLB HAGHL OSBPL6 EGFLAM FSD1L SASH1 SPATA6 SH2B2 USE1 LRRCC1 C2CD3 NUCKS1 IPO8 LTBP1 ANKRD13D GCN1 GBA2 SCAI ZNF532 DNAJC5B NAA35 CCDC24 PNPLA3 CEP97 KIF18B SLC12A8 NDUFA12 PARP2 TRPM3 PAX7 ADAMTSL1 ZNF335 PITPNM2 PER1 ATP13A2 CFAP221 LPXN ZNF41 HAP1 KIDINS220 SCUBE3 ENAH CCDC62 NAAA R3HDM1 COL13A1 WDSUB1 FBN2 KIF26A CMSS1 FNBP1 ATRNL1 CBFA2T2 DYRK4 MAST2 TSPAN5 STRN3 LRP5 EPHB1 ST7L CEP192 RFX1 ADAM12 MAP4K4 BPIFC WSCD1 STAC BCL6B PKD1 GLB1L2 PRDM15 PSD2 SUGCT MICALL1 LIG1 NR2F6 TUBGCP6 ZNF608 CDHR1 NANOG PGGT1B HUWE1 TRIM65 HPS5 MAST3 RHOD SLC27A1 SSUH2 UBE3B LCOR CRYM MPDZ SMOC2 ZYG11A CEP350 RCE1 SHPRH LRP6 CCSER1 ZKSCAN5 SIK3 ATP11A ANKRD29 KLHL29 EPB41L2 EHBP1 BRCA2 CELSR3 MAP2 CPLANE2 MYNN DAB2IP HCFC1 MLLT6 ITGA2B TENM4 ATP23 KIAA1217 DOCK3 TRIM9 PTPRM CUL4A SLC39A11 LMBRD2 FCGR2B DAB1 PTPRN SMOC1 VPS50 PRKAA2 SYT1 CA10 AMOTL2 STAG3 OPHN1 TRMU P2RX3 FASTKD1 DOCK1 SOX13 CNTRL CLASP2 SLC35D4 EPB41L5 CEP164 SLC44A3 CPXM2 NF1 RIC3 ARMCX4 KRABD5 ARHGEF12 PBX1 NR2C2AP EMSY ANOS1 ITGA11 CLTCL1 GDPD1 SDCCAG8 MYO1B TPRG1L MAMDC4 RBBP6 VWF TRIM2 DBX2 SMYD4 RAP1GAP USP28 VPS39 CAPN10 DOK6 SH3PXD2B XRCC3 TOMM40L DYDC2 SESTD1 CHD6 MROH6 ARID4A SLC26A8 AKAP9 LRP11 RAB3GAP2 PPP1R3F E2F6 MICU3 URB1 IQGAP3 SPIDR GARNL3 TRMT13 POLE4 POMZP3 TRRAP RBP1 AOPEP CDC25B ANO4 SLC60A2 CCNA1 ELAVL3 DNM1 CHRNB1 PLEKHA5 LAMP3 TNFRSF10D CD83 SUGP1 NDST3 PSMD14 MVB12B ARHGAP9 DNAAF11 MEGF6 PGAP6 C3 DIAPH3 SPRED3 PHC3 SPINDOC ANGEL2 TICRR DIXDC1 UCKL1 HTT GABRR1 KIF1B ZBTB47 ZNF425 EXD3 FRMD4A NMBR SMC5 SPECC1L NOS1AP SDHAF3 POLM ZC2HC1A IFNAR1 SDK1 STAP2 TRDN WWC1 ASCC3 BARX1 NEK10 CCDC169 NRXN1 NID2 EIF2B4 TCTN1 ANLN TXNDC11 USP30 GRIK5 EPHA3 TMEM131 UBR2 SGPP1 ADAM22 UNC13B GBF1 DCT C2orf76 B4GALNT1 BIRC6 LRRC9 ILDR2 PCNX3 TTF2 POLQ GOLGA3 LRRC27 ATP11B PNISR HMBOX1 PARP16 NSUN5 RGS3 ZMYND8 MTMR8 NECAB2 CCDC85C ARHGAP31 CCDC148 MVK ESS2 ABHD18 WDR90 CCP110 LRRIQ1 PRRC2B RANBP10 PTGIS CCDC152 SHROOM3 STRBP KIFC1

Column: 41586_2021_3519_MOESM5_ESM.xlsx-SupplTable14-Unnamed_8
Caption: and the common chimpanzee (Pan troglodytes) are among the most-recently diverged ape species (around **1**)  The file contains Supplementary Tables 1-57
Genes (41): SACK1H CYTH1 METTL1 TRIP13 WNT9A AP2A2 CASP8AP2 ANAPC2 CCDC15 MEIS3 CARD8 B3GLCT MSH3 CKAP2L ELMO2 MRPL20 TRPM7 CDC25C SLC50A1 PIGL IMPACT ZNF227 PPP4R4 SCML1 ADGRB1 TRAPPC12 ARMCX4 NMBR UNC5B PCBP3 PHIP PMS2 NME7 CACHD1 GJA8 AKAP4 RGS12 ARHGEF26 EXOC1 EXOSC6 MED28

Column: 41586_2021_3519_MOESM5_ESM.xlsx-SupplTable18-Unnamed_10
Caption: and the common chimpanzee (Pan troglodytes) are among the most-recently diverged ape species (around **1**)  The file contains Supplementary Tables 1-57
Genes (18): ANKRD34C RARB DAGLA ABHD2 ADK MSI2 MBTPS1 INVS PPP6R3 CAMK2D UBAP1 NAPA SPINK13 ERP44 AJAP1 CEP164 ERC2 HSDL1

Column: 41586_2021_3519_MOESM5_ESM.xlsx-SupplTable19-Unnamed_6
Caption: and the common chimpanzee (Pan troglodytes) are among the most-recently diverged ape species (around **1**)  The file contains Supplementary Tables 1-57
Genes (44): RGSL1 UBE2H TNR JADE1 SMAD5 EPB41L1 SLC28A1 H1-2 MPDZ PLEKHD1 TRNAU1AP ADAMTSL3 CMTM4 KMT2A MS4A4E FOXP2 RSRC1 NCOA2 OR2B3 PAPPA2 RALGAPA1 FAM117B RAD51B SORT1 EPB41L4A DNAI1 DCPH1 RNGTT GPR156 WDR25 RAB7A ZNF644 NBEAL1 PLA2G15 ITPKB VAV3 SEC61A1 TTC6 CTNNAL1 PLCB1 POGLUT2 TET2 EP300 SLCO1B1

Column: 41586_2021_3519_MOESM5_ESM.xlsx-SupplTable20-Unnamed_6
Caption: and the common chimpanzee (Pan troglodytes) are among the most-recently diverged ape species (around **1**)  The file contains Supplementary Tables 1-57
Genes (24): LRRC74B NCOA1 MEAK7 MSH4 USP48 CENPQ ROS1 CSMD1 GSTA5 GLIPR1L2 PLSCR2 CAPN7 OCA2 SLIT1 ANKS1B ZNF431 CAP2 FBXO25 IQCM KMT2C EIF5A2 FZD4 CCDC134 RNF130

Column: 41586_2021_3519_MOESM5_ESM.xlsx-SupplTable21-Unnamed_6
Caption: and the common chimpanzee (Pan troglodytes) are among the most-recently diverged ape species (around **1**)  The file contains Supplementary Tables 1-57
Genes (21): KIAA0040 TM4SF4 SCRG1 MSH3 COL4A2 RHAG PPA2 TAB1 RGS9 EGLN3 ASTN2 SCAPER IRAK2 PLXNA2 ZNF480 BAK1 SLC6A16 ACTR3C PALM2AKAP2 INPP4B CTSC

Column: 41586_2021_3519_MOESM5_ESM.xlsx-SupplTable22-Unnamed_10
Caption: and the common chimpanzee (Pan troglodytes) are among the most-recently diverged ape species (around **1**)  The file contains Supplementary Tables 1-57
Genes (23): SMAD5 BAK1 PRPF38A CREB3L4 SIRT7 H1-2 SLC39A1 SPOCK1 GRIA4 CDCA3 RAD54L MED13L GNB3 RAB20 P3H3 MAFG GPR156 CRTC2 PHF2 NSD3 BAHCC1 ARHGEF17 TRAPPC9

Column: 41586_2021_3519_MOESM5_ESM.xlsx-SupplTable26-Supplementary_Table_26_Full_table_of_candidates_expansions
Caption: and the common chimpanzee (Pan troglodytes) are among the most-recently diverged ape species (around **1**)  The file contains Supplementary Tables 1-57
Genes (172): PRAMEF5 FAM90A26 RSRP1 SPAG11B DEFA1 FOXD4L6 NPIPB3 DEFB104B TRIM49C MBD3L5 PRAMEF10 PRAMEF6 NPIPB9 PRAMEF2 PRAMEF15 ZNF705D ZNG1A HIP1 RHOXF2 UPK3B NOMO3 SPDYE16 SPTBN5 MBD3L3 RPL7L1 NPIPB2 RHCE SLCO1B3 LRIG2 PRAMEF4 DEFB135 PRAMEF33 ABCC6 NBPF26 ZC3H11B ZNG1E SPDYE17 FAM240C USP17L11 SSU72L2 HNRNPCL1 HNRNPCL2 RAB26 NPIPA9 USP17L20 NPIPA5 USP17L22 NPIPA2 SH2B2 RHOXF2B RBAK DPEP2NB HJV EYS GRAPL NPIPB7 XAGE5 PAGE2B USP17L17 CCDC74A PRDM7 PRSS57 SLC17A4 SPANXC RGL4 DTX2 NPIPB15 SSU72L1 PRAMEF27 HNRNPCL4 USP17L27 DEFB104A USP17L28 USP17L10 PLA2G4B PRR20C USP17L24 HAGH USP17L29 SPDYE5 ZNF705G TRIM48 PRAMEF7 APOBR SSU72L4 SPANXD SPDYE6 DEFB131B ZNG1B SSU72L3 NPIPA7 NOMO1 PRAMEF11 FAM90A1 EIF3C NPIPB8 IL18R1 USP17L30 ALG1L2 USP17L18 DEFB106A NPIPA1 USP17L26 HNRNPCL3 TRIM52 PROP1 MAGEA8 TRIM49D2 CFHR3 JMJD7 USP17L15 SSU72L5 EIF4A3 RFPL4AL1 GSPT1 ZNF705B PRAMEF25 DEFB105A CDR2 POTEJ FOXD4L3 CCDC144A RFPL4A FAHD1 TRIM49 CCL3 IL27 NPIPB6 USP17L3 USP17L25 DEFB136 CLN3 USP17L5 PRAMEF9 TEKT4 OR4A5 GOLGA6L10 USP17L2 VCX3A VCX DEFB107A MAGEA9 SPATA31D1 PRAMEF26 NPIPB11 DDX28 USP17L19 MAGEA9B MEIG1 NPIPB4 IL33R DEFA1B NPIPB5 VCX2 TXNIP RHD EIF3CL GID4 DEFA3 SPAG11A TRIM49D1 JMJD7-PLA2G4B DEFB134 PRAMEF1 GAGE12J MBD3L4 OR4F16 GYPE PRAMEF8 MSR1 CFHR4 SPDYE1

Column: 41586_2021_3519_MOESM5_ESM.xlsx-SupplTable27-Supplementary_Table_27_Full_table_of_candidates_contractions
Caption: and the common chimpanzee (Pan troglodytes) are among the most-recently diverged ape species (around **1**)  The file contains Supplementary Tables 1-57
Genes (72): ZNF658 GOLGA6A OR4N2 GOLGA8Q APOL4 GOLGA6C PPIAL4A OR11H1 OR4M1 OR6C65 KRTAP19-6 IL36B TBC1D3G LYLDT1 TPTE GOLGA6L22 PPIAL4H FRG1 GOLGA8T GOLGA8K CYP2C18 OR10A4 SSX5 PPIAL4C LGALS14 GOLGA8N OR2T10 OR6C2 OR6C75 KRTAP10-6 TBC1D3B TBC1D3L TBC1D3 GOLGA8F KRTAP19-7 GOLGA8O TBC1D3K ZNF138 DUX4 HSPA1B DEFB128 PPIAL4E CGB3 OR11H2 IGFL1 PPIAL4F OR6C3 PPIAL4D KRTAP19-2 LHB FUT5 SAMD9 RNASE3 OR10H5 OR11H12 OR7E24 UBTFL1 ZNF486 PMIS2 OR2D2 TBC1D3H CGB8 PRR23D1 GOLGA8S SERPINA2 OR6C70 SSX7 GOLGA8G OR2C1 FUT3 IL37 OR10H1

Column: 41586_2021_3519_MOESM5_ESM.xlsx-SupplTable28-Unnamed_1
Caption: and the common chimpanzee (Pan troglodytes) are among the most-recently diverged ape species (around **1**)  The file contains Supplementary Tables 1-57
Genes (1239): MEIG1 ABCC6 EYS HOXD4 USP17L18 TMEM121 SLC52A2 USP17L25 SOX2 PANO1 CENPVL3 OR11H2 PABPN1L TMEM175 AP5B1 TNFRSF4 KRTAP10-5 CEBPD FUT5 NOXA1 SIX5 UCKL1 SOX14 C8orf82 USP17L30 NEUROD2 USP17L20 CKB INTS11 MEGF6 IRF2BPL TNFRSF12A FOXQ1 MXRA8 BHLHA9 SIT1 CLDND2 PLXNB3 NTHL1 EIF4A3 NPIPB4 JUND SCT KCNQ2 MOB2 ICAM5 IDUA ADRB1 EPOP KCNF1 SPDYE1 OR6C70 C2CD4A TPSB2 KREMEN2 OR6C75 CCDC166 HMX3 NPIPB12 NPIPB8 MVD SOX18 TBC1D3K F2RL3 SLC22A31 CHPF GTF2H2C ADGRB1 PRAMEF25 METRN HSPA6 PRAMEF6 COX6A2 CLUH PIDD1 PFN3 ADM CBFA2T3 RHOXF2 MUC2 LRRC56 CLDN3 PTPRCAP SMIM32 SLC26A1 ZNRF4 PLPPR3 CTRB2 CENPX NDUFAF3 BAIAP3 KNDC1 EFNA2 MRPL23 SPRN EGR4 PLCH2 GRINA OR11H1 PNMA6E OCEL1 FGFRL1 FAM43A SOX15 SOCS1 OR6C76 ZC3H3 C19orf33 ASCL2 LINGO3 NPIPA5 FAM181B CYP2W1 B3GNT9 CT47A10 OR2T10 GNG13 BPY2C TSSK6 CITED4 LIME1 IRX4 LYLDT1 MXD4 STPG3 CDC34 CAVIN3 ARID3A TAF11L13 CT47A11 SLC67A1 BICDL2 USP17L26 FOXB2 INTS1 TAF11L3 CDK11B TRABD DND1 CEBPE FOXA2 TAF11L5 NACC2 KLF2 SBK2 BRICD5 CHRNA4 PHPT1 AGPAT2 VCX SLC19A1 MLNR COL6A2 SPSB3 PRY2 NNAT NEUROG3 FZD2 TOR4A NBPF20 GPX4 PRAMEF5 FAM174C MEX3B TPSAB1 CLDN9 GLIS2 PRAMEF2 KLHL17 SCRIB ZNG1F TPSD1 FOXD3 TIMM44 LRIG2 ABHD17A KMT5C RPS4Y1 FOXS1 IRX3 COX7A1 RPUSD1 SPEGNB IL33R B4GALNT4 HBA1 DEFB135 SSU72L6 IL17C GOLGA6L1 SLC16A11 AJM1 NKX1-1 H3-7 OR2A7 SPANXN5 DAZ2 RABL6 CTAGE6 CCNO PCOLCE UBC GADD45B GIPC3 SOWAHA ELMO3 SSBP4 NBPF26 HRH3 ZNF658 CD248 PRAMEF17 ARHGEF5 SDHAF1 USP17L4 ZC3H11A MUC6 ZNF703 KRT17 MUC5B ANO8 PTX4 PRLH ITPKA ANAPC2 NAT14 ENKD1 CLEC11A H3C13 LGALS14 OTUB1 TMEM240 LY6D TAF11L4 CITED2 OTOP1 EGFL7 SOX3 NICOL1 GOLGA8S OR4M2 HDAC10 KIF26A USP17L17 CPLX1 ELANE TBX6 NDOR1 CT47A6 MSR1 TMEM134 SHH UVSSA NPIPB15 TNFRSF6B GPR108 ATP5F1D USP17L5 MBD3L3 NPIPB13 RAC3 GAS2L1 SLC34A3 CFD CEP20 ZNG1E NUDT4B GLT6D1 CFAP46 PITPNM1 TSC2 CT47A5 TRIM47 DPYSL4 NPIPB7 CLIC3 POLR2L CAPN15 SSU72L1 GTF2IRD2B THBD HCN2 TNFRSF18 CACNA1H LMNTD2 SLC39A3 PIEZO1 WFIKKN1 ZNRD2 DRG2 PEAK3 RASSF10 VGF ESRRA OXLD1 FBXW5 GPR6 CSNK2A3 RGS11 FCGR1A GTPBP3 NEU4 FOXL2 RANGRF GRIFIN NPIPB9 RHBDL1 IGFALS PIM3 SCGB3A1 C19orf73 DOT1L RECQL4 NUPR2 ZBED6 CDKN1C KRTAP19-7 CEND1 SLC35D3 HOMER3 PRR20E PCSK4 MISP3 EMC6 ABCA2 BAHCC1 RGL4 CABP2 DPP7 S1PR5 NOTUM PRR33 KRTAP10-10 KRT9 HES6 LRRC14 TSSC4 IRF7 GNPTG MAP2K7 HELZ2 H1-4 MIOX DNAJC4 GALNS IL27 MBD3L2B OBP2A KRTAP10-2 C16orf86 C14orf180 UPF3B KLK10 ZNF768 TEPSIN LTB CBARP MRPL36 METRNL LRWD1 RTP5 SSTR5 MBD3L5 CES3 SPEM2 SPDYE6 DOK7 CT47A7 SYNGR3 LENG9 MROH6 HRAS PRAMEF10 IFNL2 GPS1 USP17L8 C1QL2 OR6C65 TSC22D4 SPDYE5 LGALS1 GRIN3B USH1G ACD CLC NPIPB2 GOLGA8F NEURL2 VCX3B USP17L10 OR4N4 IGFL1 LDHD NT5C PPAN-P2RY11 NPIPA1 PTGDS EIF3C MAB21L4 MRPS34 SLC25A22 OR11H7 C2CD4D ETV2 SPACA4 POLR2J2 FBLL1 SLX1B TTLL10 FZD9 CCDC184 SLC4A11 TBC1D3I GNAT1 KLC2 TUBB8B PRAMEF12 GPR150 CIAO3 ZNF524 SAMD11 YDJC SSTR4 KCNT1 PTBP1 MCRIP2 MAGEA9 NKX2-5 USP17L19 UPK3BL1 CT47A2 OR2A4 CASKIN2 CASKIN1 SLX1A GPC1 KLHDC7B OR6C2 TNFRSF14 CARD9 MBLAC1 ZBTB12 C2orf78 CEP170B MED16 IL17REL KRTAP10-9 PKP3 PFN1 PRR36 SRGAP2 ADRA2C GALK1 MNX1 FNDC10 TBC1D3D FNDC11 ARC DGKQ OAZ1 CCDC177 KLF16 LAMA5 CLDN23 CENPVL1 LKAAEAR1 SLC2A6 ASPG PERM1 TNNI2 FBXL6 RHOT2 LYPD8 CORO1A HOXD11 CTXN1 ID1 TPPP YIPF2 FBRSL1 USP17L1 LRCOL1 RHPN1 RPRML H2AB3 PRAMEF18 PRDM7 ZDHHC8 ACAP3 OPLAH CDRT15L2 TUBB8 ZNF512B MAFA RUMY3 PRAMEF15 PRAMEF4 C1QTNF8 EPPK1 CTSD CFC1B PGAP6 APOL4 HHEX PRAMEF9 LHX1 SP8 AIRE AQP5 TRAPPC5 AKT1 CDY1B ARHGEF35 FAM53A MICA DDN HBM DLX2 AMN KRTAP19-2 FAM89B IRX2 NPIPA8 NAPRT WDR97 MMEL1 CEBPB SLC75A1 LSP1 TCAF2 AGRN SBNO2 IRF2BP1 NSMF COL18A1 CIMAP1B HSD11B1L TAF11L9 IL37 UNC93B1 NPIPA2 IFITM5 SAPCD2 CRB3 SRGAP2C PKD1 ARHGDIG RNASE3 OR10H1 HEXD PRTN3 PGAM5 TRADD NAGS MBD3L2 CDY2A TRMT61A FBXL8 GGN UTY OR11H12 TBX2 TMEM190 ZNF503 CLEC18C COL9A3 SLC2A4RG GADD45A RPS4Y2 AMIGO3 INPP5E SLC25A10 USP17L27 GSC H2AB1 TMEM278 HNRNPCL1 PPP1R35 ACTL7B KDM6B MMP23B TTYH3 TXNIP SPANXA1 TPTE REEP4 VPS28 CTDSP1 ZNF414 OR2D2 FOXF2 MYADML2 HBQ1 DYNLT4 USP17L21 AURKAIP1 LYL1 USP17L13 PRR35 DAZ4 PROB1 NCLN C1QTNF12 C19orf85 MUC5AC TLCD1 FZD10 RASD1 PRAMEF14 NYAP1 SLC17A4 BHLHA15 SLC49A3 JUNB IZUMO4 ALKBH7 DUS1L HOXB8 CHTF18 PSMA5 PLA2G10 DEFB134 PRR23D1 MLST8 CSNK1G2 PRR23B ASPNAT NHLRC4 PLEKHN1 KRTAP10-12 C17orf107 USP17L23 HPDL TBC1D3H POLR2I NKX2-8 CCDC85B ERVK3-1 PRR20D TNNI3 RNF225 NBPF19 B3GNT8 SERPINA2 PRAMEF19 SPDYE16 HSPB1 TSPAN4 BTBD17 CDHR5 JMJD7 PHOX2A PRAMEF7 H2BC18 PTGER1 SP9 USP17L22 CPSF1 PNMT VCX3A ACTL9 PRM2 MTA1 TBC1D3L REPIN1 CIRBP TMEM191C CD7 POU3F3 OBP2B VCX2 TMEM250 ARHGEF16 LCN15 ATOH1 PRR22 INF2 UFSP1 DNASE1L2 ACTL10 LSM7 TCIRG1 MYL5 AQP12B CT47A9 H1-10 SDF4 PFKL ATAD3B HNRNPCL4 ARHGAP11B HGFAC ATAD3A CLN3 CBY3 DRAP1 SECTM1 C1orf122 USP17L7 GSC2 DAZ3 HUS1B NKX2-1 H2AC21 H2AC20 OR4C16 SCAMP4 MBD3L4 MIB2 ANTKMT DAZ1 ARL6IP4 UNKL RFNG C19orf25 USP17L15 B3GALT6 POM121L12 PRSS56 DUSP8 CGB5 UTF1 SLC16A3 PLA2G4B TMEM259 ADRM1 SCX CCDC78 RBBP8NL ATAD3C BOLA2B GARIN5B PTH2 MYC BIRC7 APC2 DRD5 FJX1 OR2A1 LRRC26 OLIG1 C2CD4C H2AB2 USP17L2 ARSA GOLGA8G NKX2-4 HSPB6 INSM1 USP17L29 MMP9 FAM240C CPNE7 TP53I13 THAP7 DEFB131B SORT1 NUBP2 ADGRA1 TBC1D3C MIDN RUMY1 ADAT3 LPAR2 KRTAP2-1 EGR1 CCDC154 TH SSU72L3 KIFC2 MRPL28 CDY2B SAMD9 GPSM1 USP17L12 GOLGA6L6 APOBR EPS8L2 MORN1 AQP12A ZNF595 GET4 ZFPM1 LEFTY2 EXD3 C1orf35 NDUFS7 SLC39A4 TBC1D3E SHISA8 RNF208 BPY2 EIF1AY BOP1 HES5 OXT ZNF579 ASGR1 NPB MATK GATA5 POU3F1 GPR25 MST1 FRAT1 TMUB1 PWWP2B KLHL34 USP17L28 SLC33A2 OR11H6 DVL1 NHERF2 LMTK1 LCN12 FUT7 SSU72L5 PKMYT1 TTLL8 TELO2 KRTAP10-7 NOMO1 TRPM5 EGR3 NTN3 VASN CCNP CFAP410 ZNF598 WDR90 DDAH2 PLXNB2 GP1BB HES4 C1QTNF5 CACTIN KRTAP19-6 ENTPD8 SP5 TMDD1 BHLHE22 RPRM CT47A4 DIPK1B C8G CLCN7 GJD3 KLF1 BARX1 LMF2 CT47A1 NKX2-2 AMELY EPOR NME3 C1orf159 NPIPA3 STK11 FGF17 GADD45G IL18R1 DRD4 UPK3BL2 CDY1 COL20A1 RASSF7 EVA1B DPEP2NB ANKRD63 ESPN UTS2R WDR18 EIF5AL1 PRAMEF11 CYBA TMEM129 MAMDC4 LY6H CDT1 NEUROG1 SOX8 KISS1R LRRC45 TMEM191B IHH CES2 IER2 CTBP1 OR4Q3 MIF PIAS4 RUMY4 GPX1 SNAI3 ARHGDIA RFPL4AL1 RNF126 NELFA CDH15 OTX1 LY6L ABHD16B DDX28 ELOA2 SPDYE21 RRS1 C2CD4B GNA11 THOP1 RPS6KA4 TMEM158 EEF1A2 HSFY2 KRTAP5-1 GIGYF1 PMIS2 TMEM254 STUB1 ZNF628 ARHGAP45 TMSB4Y R3HDM4 H3C15 FOXJ1 ASPSCR1 TPSG1 SCRT1 PRAMEF8 CDK5R2 P2RY11 SPANXN1 TCEA2 PGBDF CYSRT1 SSU72L2 GTF2H2 HSF1 FOXD1 SDHA RHOB UNCX OR10A4 P2RX2 NLRP6 H3Y1 INSM2 VPS37D CLEC18A DEFB136 KDM5D COL6A1 MAPK12 CCDC185 LCN10 FZD8 GPIHBP1 PIP5K1C RXFP3 PODNL1 RFPL4A FEV CPTP PCDH8 PLEKHJ1 RAX2 NPIPB3 HBA2 TBL3 SPDYE3 LCN6 TNNT3 PANK4 ULK1 HMG20B FBXL16 PRAMEF13 GCGR MAFK NPIPA7 TEX22 AP5Z1 PPP1R27 PNPLA2 VWA1 GPR152 CYP2C18 HIP1 TMEM210 TMEM88 SPATA2L SPTBN5 GOLGA6L22 RNF166 LRRC14B CALML5 SRGAP2B TRAF7 ZNF696 HMX2 TEDC1 RGS9BP IL36B IRX5 TTC9B PRAMEF27 ACTG1 ZNF764 DEFB128 GSX1 CNFN ENTPD2 MKNK2 DIRAS1 MMP17 NPIPB6 DEFB125 HOXC9 ZFP36 GLTPD2 SIK1 LFNG PTF1A PTMA PGGHG DEFB130A HNRNPCL3 PLEC PIGQ TMEM184A ATP4B HSPA1A ISG15 SLC12A7 HES3 SMIM1 EME2 TIGD3 BHLHE23 NPIPA9 SPANXN2 GNB2 TMC6 ERF FOXE3 EFNA3 FGF22 USP17L24 UBE2I MAGI3 GAMT CALY PUSL1 PRY NDUFA11 FOXC2 LCNL1 ATF5 CT47A3 SRMS MID1IP1 SYT8 ZFP36L1 MDK TLX3 PLIN4 METTL26 NOG GSDMD MAGEA9B CT47B1 MAPK15 INS AVP POLRMT PRAMEF20 HGH1 COX19 LHX3 GTF2IRD2 DNLZ NAIP CRACR2B TBC1D3F TACSTD2 TCF3 MSLN HSFY1 ADAP1 NOTCH1 RNF224 TIMM13 TMEM52 SPDYE2B RHOXF2B IER5L TAF11L10 PRAMEF33 PTK6 TICAM1 TBC1D3B KRTAP10-1 DEFB131A CT47A12 BSG LRFN4 GPT CRIP1 SRY ANKRD65 ECEL1 TAF11L6 EPS8L1 CTAGE15 OR4N2 ZFY LYPD2 PRSS33 FKBP2 BPY2B ZNG1A HELT RUMY2 BRSK2 HSPA1B CBX8 ANO9 PVALEF KRTAP13-4 POLR2E NPDC1 FAAP20 CDK11A JMJD7-PLA2G4B PHLDA2 SPATC1L NOC4L SLC18A3 TBC1D3 OR4M1 SCARF2 SLC9A3 TAS1R3 PRR23D2 NKD2 DIO3 BRAT1 NKX6-2 SCNN1D FASN SAP25 FUT3 PRR20C USP17L3 MRPL57 CFHR4 CT47A8 BOK MICALL2 DEFB130B PLEKHH3 NOMO3 TAF11L7 NRBP2 PTOV1 APOL1 USP17L11 OR10H5 CCDC188 EIF3CL MYOD1 PEX39 ZC3H11B TBC1D3G GABRD HAGHL HNRNPCL2 WDR24 ZNG1B CRIP2 SH2B2 CBX4 PANX2 OR6C3 NPIPB11 FGFR3 SPDYE2 OR1M1 CILP2 OR2A42 SPANXD ISL2 USP9Y PRR20A TMEM82 RNH1 MOAP1 TGFBR3L PRXL2B NCF1 MAGEA8 AMH PRR20B HOXC5 MRGPRG ISYNA1 CES4A SSU72L4 CEACAM21 GUCA1A ACHE RNF223 ZBTB7A SPPL2B TLX2 COMTD1 GFUS UCN TEX54 PPDPF PRAMEF1 JAG2 ZNHIT2 DDIT4 OR2C1 RNF44 DBP SIX6 FOXD4L3 H2AX PRAMEF26 PDIA2 FBXL15 MOS SCAND1 ADAM8 FFAR1 KRTAP13-3 TUBB4B HGS
